Paper: PMC6224572
Source: Rummagene, which extracts columns of genes from supplementary tables. Genes are given as human symbols even where the study used another organism, and not in the table's order.

Column: 41598_2018_Article_34983.nxml--Gene
Caption: (Zymo Research, Irvine, CA, USA). RNA quality and quantity was determined using a Nanodrop **1**  Primer sequencesPDL1MIFCD74ZEB1CDH2B2M
Genes (6): MIF B2M ZEB1 CD274 CDH2 CD74
